Paper: PMC11167439
Source: Rummagene, which extracts columns of genes from supplementary tables. Genes are given as human symbols even where the study used another organism, and not in the table's order.

Column: mmc2.xlsx-GLM_Statistics-CXCL9; mmc2.xlsx-Predicted_per_Unit_Effect-CXCL9; mmc2.xlsx-Predicted_per_Unit_Effect-CXCL9_1
Genes (6): CXCL10, SOCS3, CXCL11, IL32, CX3CL1, SELE

Column: mmc3.xlsx-Table_S3_Related_to_Figure_1-GeneSym
Genes (312): FSTL3, ICAM1, TNFAIP3, C2CD4A, SLC25A25, KLF6, LGALSL, C1QL4, GORAB, NOP2, FOSB, DMRTA1, LRIG3, TNFAIP2, SALL4, LST1, REL, IRF1, CGAS, RIPOR3, TBC1D10A, HAPLN3, ADAMTS4, ICAM5, SLC9B1, TP53BP2, PINLYP, NFKB2, PLK2, NINJ1, SLC30A3, CD207, LCP2, KCNJ2, PDE5A, ZC3H12A, RELA, BCL6, TICAM1, ZBTB5, SLC12A7, TWIST1, RIPK2, MOB3C, NEURL3, NIPAL4, CDKN1A, S100A3, CAMK1G, TSLP, RNF19B, CXCL2, IZUMO1, BACC1, TBX21, CCL8, FOXC2, BIRC3, CXCL1, EGR2, ZBTB10, CNKSR3, SLC25A34, TMEM217, ACHE, SLC6A4, MRNIP, LTA, SMOX, GEM, EBLN2, GBP5, IFNAR2, RHOB, GPR68, EFNA1, LCN6, ZNF878, EHD1, CX3CL1, AANAT, HAS2, GCNA, CSF2, GBP2, PITX2, CTHRC1, ARL5B, NPIPB13, TNFRSF9, ZNF92, AIRE, DUSP10, CD40, C11orf96, TMEM200B, LCN10, DUSP6, NXPH3, TNFRSF11B, CDKN2B, HMSD, TNF, BTN2A2, IL1A, ITPKC, IRF4, CD69, BAMBI, IRF8, TNIP3, HAND1, CA13, VCAM1, NFKBIE, IL23A, LACTB, CHGA, LYPD5, PCDH10, IL32, NCF4, SH2D4B, RELB, MMP25, CXCL10, UPP1, CEBPD, LONRF1, RGS2, NKD2, SLC2A3, PTCH2, ATF3, IL4I1, EGR4, KDM6B, GADD45B, PIM1, PTGS2, RBKS, PPP1R3D, KCTD4, C1S, IFT20, ART3, PDGFB, TREH, MSX1, NNMT, HECW2, G0S2, NCR3LG1, SH2D2A, CLDN14, HELB, CXCL8, GBP1, F3, CITED4, TNFRSF4, NFKBIZ, LIF, BDKRB1, TLNRD1, BTG2, BIRC2, CLEC2D, F2RL3, CSF1, RND1, XIRP1, NFKB1, C2orf92, TMCC2, PIM3, SPHK1, TNFSF18, N4BP3, SBK3, CFLAR, SLC8A3, HOXB9, ARID5A, RCAN1, HYPK, FGF5, TSACC, NOCT, SLC26A9, MAP3K8, STARD8, ZNF620, KIF25, NUAK2, TEX29, STAT5A, IER3, FOSL2, SERPINE1, C3AR1, TLDC2, CCNL1, LIPF, SOX7, IL18R1, LRRTM2, TMEM88, PLEKHF1, INHBA, ZNF217, SOD2, SOCS1, CXCL3, CCL5, RASL11A, LTB, VEGFA, SPATA1, PLAU, NFATC1, TRIM69, TIFA, ERRFI1, NOTUM, ICOSLG, TNC, SSH1, GCNT4, DGKD, RELL1, JUNB, CSF3, PDGFRA, TRIB1, NLRP3, TNFAIP6, ESM1, SLC31A2, CXCL9, SDC4, BMP2, CCDC141, TGFB3, PPP1R15B, GREM1, CISH, BCL3, NFKBIA, CBX4, NFKBID, CREB5, SELE, EGLN2, CCL20, PLEKHG2, VIP, SBNO2, ZXDA, CCRL2, IRGQ, KLF7, BHLHE40, MCF2L2, BCL2A1, RIGI, CCL7, BATF2, SLC2A6, DUSP8, RNF122, CXCL11, CYP7A1, SLCO4A1, SRSF12, KLF9, OR2I1, IL6, CCL2, PHLDA1, RILPL2, IL1B, ZFP36, CD7, PPP1R15A, PMAIP1, TRAF1, CD274, C2CD4B, CD83, RGS16, NCOA7, IRF9, ETS1, ADORA2A, ANKRD33B, ERVFRD-1, DNAJB4, SOCS3, KIRREL2, STX11, P2RX2, ZNF267, TAP1, FNDC11, PROX1, TNFSF9, IRAK2, EBI3, SNX15, ARRDC3, NKX3-1
